Paper: PMC10627909
Gene lists read by software from the paper's tables and supplementary files (Rummagene). Names were converted to human gene symbols, whatever the organism studied; row order is not kept.

Column: 125_2023_Article_5996.nxml--Gene
Caption: as SLC27A1–5 were unchanged following treatment with 0.01 mmol/l metformin but FATP1, FATP2 and FATP**4**  Effect of metformin on gene expression of fatty acid transporters and endothelial lipase in human trophoblastsFATP1FATP2FATP3FATP4FATP5FATP6LIPG
Genes (7): LIPG, SLC27A1, SLC27A2, SLC27A3, SLC27A4, SLC27A5, SLC27A6
